Paper: PMC2642818
Gene lists read by software from the paper's tables and supplementary files (Rummagene). Names were converted to human gene symbols, whatever the organism studied; row order is not kept.

Column: 1755-8417-2-1.nxml--Gene
Caption: end, islets were isolated from 10 B6 and 10 BLKS mice, and cultured for **2**  Gene expression fold-change differences in islets from BLKS mice compared with those from B6 miceGene6330403K07RIKPLAGL1NNTFLJ22709SPP1PCP4S100A9BTBD9CAP1AGPAT4THYN1SCPEP1NPYGNPTGENO2FABP3HGFACALDOBPLAC9ZZEF1SERPINF1TMC74833420G17RIKSYNPRHLA-ASLC5A10REC8L1THUMPD1MSLNAK0462555830417I10RIKH2-Q1
Genes (17): SLC7A3, CSN3, SPP1, NPTX2, TXNIP, S100A9, GAD1, TTR, HSD3B7, CGREF1, FKBP11, LCN2, TENT5A, TTYH1, TRAM1, LRG1, SERPINA7

Column: 1755-8417-2-1.nxml--Unnamed_1
Genes (26): SCPEP1, AGPAT4, TMC7, MSLN, SYNPR, THUMPD1, PLAC9, GNPTG, HLA-A, PLAGL1, FABP3, CAP1, SPP1, ZZEF1, PCP4, NPY, SLC5A10, BTBD9, NNT, HGFAC, ALDOB, REC8, S100A9, THYN1, SERPINF1, ENO2
